Paper: PMC9419655
Gene lists read by software from the paper's tables and supplementary files (Rummagene). Names were converted to human gene symbols, whatever the organism studied; row order is not kept.

Column: v1.xml-Extended_Data_Table_4-Gene_symbol
Genes (8): ADAMTS7 APOA5 APOE COL4A1 FGD5 LPA LPL PHACTR1
